Paper: PMC10172591
Gene lists read by software from the paper's tables and supplementary files (Rummagene). Names were converted to human gene symbols, whatever the organism studied; row order is not kept.

Column: Table_2.docx-0-Unnamed_0
Caption: the multivariate logistic regression analysis are shown in Table 3 and Supplementary Tables S1, **S2**  Click here for additional data file
Genes (10): CCL21, CCL23, CSF2, CX3CL1, CXCL1, CXCL13, CXCL2, CXCL9, IL10, IL6
